Paper: PMC10917074
Gene lists read by software from the paper's tables and supplementary files (Rummagene). Names were converted to human gene symbols, whatever the organism studied; row order is not kept.

Column: bbae032.nxml-Table_3-Cluster_1
Genes (25): BCL2 CDK6 DHH EIF2A FOSB GLI1 GLI2 GLI3 HHAT IHH ITM2B MAPK10 MAPK8 MMP11 MMP2 MMP9 PAWR PTCH1 PTCH2 PTGS2 SHH SUFU UPP2 VEGFA XBP1

Column: supplementary_tables_for_journal_bbae032.docx-0-From
Genes (88): ABL1 ADORA1 AR ATF2 ATP2A1 BCL2 BCL2L1 BRD4 CDK4 CHEK2 CREBBP CSNK1G1 CXCR1 CYP19A1 DAPK1 DAPK3 DHH EIF2A EPHB4 ERN1 FBXW11 FOSB GLI1 GLI2 GLI3 GRK7 GSK3A GSK3B HHAT HIPK4 IHH IKBKB IL4 ITM2B JAK3 JUND LRRK2 MAP2K3 MAP2K4 MAP2K6 MAP2K7 MAP3K13 MAP3K15 MAPK1 MAPK10 MAPK8 MDM2 MMP1 MMP11 MMP2 MMP9 NR1I2 NR3C1 NR3C2 OXSR1 P2RX7 PAWR PCSK7 PDE10A PDE4D PGR PRKAA2 PRKCA PRKCB PRKCD PRKCE PRKCG PRKCH PRKCQ PRKD3 PRKDC PRP4K PTCH1 PTCH2 PTGS2 PTK2 SBK1 SHH SMO SRC STK38 STK39 SUFU TP53 UPP2 VEGFA VEGFB XBP1

Column: supplementary_tables_for_journal_bbae032.docx-1-Symbol
Genes (61): APC APOE AR ATM BCL2 BRAF BRCA1 BRCA2 CASP3 CCND1 CDKN1A CDKN2A CREB1 CREBBP DHH EGF EGFR ERBB2 ESR1 FAS FGFR1 FGFR2 FOS GLI1 GLI2 GLI3 GNAS GSK3B HHAT HHIP HIF1A IHH IL10 IL1B IL6 INS JAK2 JUN KRAS MAP2K1 MAPK1 MAPK14 MAPK3 MAPK8 MBL2 MDM2 MYC NF1 NFKB1 NRAS PPARG PTCH1 PTEN SHH SMAD4 SMO STAT3 SUFU TGFB1 TP53 VEGFA

Column: supplementary_tables_for_journal_bbae032.docx-2-Gene_Protein
Genes (29): BCL2 CDK4 CDK6 DAPK1 DHH EIF2A GLI1 GLI2 GLI3 HHAT IHH ITM2B MAPK10 MAPK8 MMP1 MMP11 MMP2 MMP9 NR1I2 PAWR PTCH1 PTCH2 PTGS2 SHH SUFU UPP2 VEGFA VEGFB XBP1
